Paper: PMC8437971
Source: Rummagene, which extracts columns of genes from supplementary tables. Genes are given as human symbols even where the study used another organism, and not in the table's order.

Column: 41598_2021_Article_97350.nxml--Gene
Caption: The −log**1**  Identified SNPs in male (rows 1-10) and female (rows 11-18) cohortsJAG2KRT4SPATA31A1KRT78KRT79APAF1PARGP1WDPCPCAMKK1EHBP1CTU1SOX4BAIAP2L2RASSF8
Genes (13): APAF1, BAIAP2L2, CAMKK1, CTU1, EHBP1, JAG2, KRT4, KRT78, KRT79, RASSF8, SOX4, SPATA31A1, WDPCP
